Paper: PMC8418333
Source: Rummagene, which extracts columns of genes from supplementary tables. Genes are given as human symbols even where the study used another organism, and not in the table's order.

Column: v1.xml-Table_1-Gene
Genes (9): FAIM2 JAK3 MGAT4A PCSK9 POU3F1 RAD18 TTBK1 TTC39C ZNF362
